Gene lists read by software from the paper's tables and supplementary files (Rummagene). Names were converted to human gene symbols, whatever the organism studied; row order is not kept.

Genes (20): GSTM1, PIK3R1, CD59, CCR4, CASP7, BCL2A1, HMGCR, PPARG, MDM2, CDKN1A, KCNH2, ADORA2A, DHFR, PIM1, CA13, HTR6, CCND1, KLK1, SLC22A1, ERN1
Column: 12672_2025_2730_MOESM10_ESM.docx-0-Id

Genes (7): HMGCR, MDM2, CDKN1A, PPARG, DHFR, CCND1, PIM1
Column: 12672_2025_2730_MOESM11_ESM.docx-0-CHGs

Paper: PMC12102015
